Paper: PMC9013822
Gene lists read by software from the paper's tables and supplementary files (Rummagene). Names were converted to human gene symbols, whatever the organism studied; row order is not kept.

Column: Table_2.docx-0-mRNAs
Caption: Click here for additional data file
Genes (8): CHPF ALG3 B3GNT2 POMGNT2 ST3GAL3 ST3GAL1 ST6GALNAC4 STT3A
